Gene lists read by software from the paper's tables and supplementary files (Rummagene). Names were converted to human gene symbols, whatever the organism studied; row order is not kept.

Genes (5): PTPN9, PEAK1, PTK6, C9orf43, MYO1E
Column: pgen.1004923.pdf-5-Unnamed_0

Paper: PMC4287527
